Paper: PMC10070634
Source: Rummagene, which extracts columns of genes from supplementary tables. Genes are given as human symbols even where the study used another organism, and not in the table's order.

Column: 42003_2023_4747_MOESM4_ESM.xlsx-Sheet_1-SYMBOL
Caption: expression programs within the DEG of CD8+ T cells across all memory subsets (Fig. **2**)  Supplemental Data 2
Genes (353): MCTP2 PDGFD RGS3 GAB3 PFN1 C3AR1 SLC25A20 XCL1 IDI1 ARL4C PLEKHO2 BCL2L1 LYST KLRF1 CTSC RABGAP1L TSEN54 TSPAN2 LDLR FBXL6 RAB1B SYTL3 RAB29 INPP5D APOBEC3C TBX21 MANF SLC2A1 ARPC5L HCST ZEB2 MATK MEF2D ELF4 SYNE1 JAKMIP1 PIK3AP1 PAM TESK1 CD160 PLEK ILRUN SLC20A1 CPT1A PRKCD ADAP1 MSN HLA-DRB1 PRSS23 VCL DIAPH1 CLIC3 SRXN1 GTF3C1 SSH1 RPS6KA4 NEDD9 CYRIA LGALS1 KIAA2013 PTPN12 GZMA TARP CLEC2B PIP4K2A RHOC ZNF683 SMKR1 PSTPIP2 AGPAT2 RAB11FIP5 PDLIM1 FUCA1 GPR137B ASCL2 ADGRG1 SSBP4 TRIB3 PLOD1 MTSS1 IFNG PYCARD UBE2E3 VAV3 FOSL2 KLRD1 ID2 CD81 GALNT3 KLRC2 GSAP FASLG RHBDF2 PLEKHG3 PAFAH2 TPST2 SLC15A4 EOMES CHST12 RNF167 PTPN18 GALNT10 LTB4R PDZD11 SLAMF7 TMEM127 TMEM184B CCL4L1 ABHD2 RRBP1 PTPRE RPS6KA1 RNPEPL1 FGFBP2 ARHGAP25 FBXO6 CYBA RAB8B ITGAM TSPOAP1 BHLHE40 LPCAT1 LLGL2 PTGDR HLA-DRA IFNGR1 ANXA4 DNAJC1 ABI3 DTHD1 SAMD3 PXN CD244 NCALD REL CD63 ARL8A SH2D3C EFHD2 PGAM4 RAB9A RGS2 TSPAN17 MYO1G SESN2 ADGRG5 APMAP GNLY SUSD1 GFI1 MYD88 NFKBIB CAPNS1 F2R ACBD5 EBP CCDC102A SLA2 MAN1A1 FLNA DPY19L1 SH2D2A TOX THEMIS2 OSBPL5 ELOVL1 SERTAD1 TNFRSF1B IL12RB1 RUNX3 CX3CR1 SH3BP2 RRAS2 IFITM2 FCRL3 CYP51A1 SERTAD3 RAP2A USB1 PARP15 DERL1 HLA-DPB1 C1orf21 MVD YPEL1 MBP IQGAP1 TMEM181 KLRC3 MAD2L2 BPGM RAP1GAP2 ANXA6 PRF1 FCGR3A REEP4 MAP2K3 PTP4A2 GZMB GZMH NMUR1 ASL HSPA5 CTDSP1 RASGEF1A ENPP4 APOBEC3G TERF1 GNG2 LGR6 TGFBR1 ITCH TMEM64 FCRL6 SLC61A1 GNGT2 UBE2F SIRT2 JAZF1 SELENOS RASSF1 C12orf75 DBI CDK2AP2 CD300A ZBTB38 AOAH TLN1 DMWD NKG7 VPS37B XCL2 CEMIP2 BORCS6 BSG CST7 NBEAL2 TAF13 MRPL10 GZMM APLP2 GLTP YES1 MXRA7 TTC16 SLCO4C1 TGFBR3 DGKQ PLCG2 RAB37 RAPGEF1 KCNAB2 ZBP1 GNPTAB CLIC1 CEP78 PPP2R2B AUTS2 TGFB1 HEG1 NPC1 ENC1 CHMP1A NOTCH1 ADRB2 ITGB2 ICMT SDF2L1 KLF10 S1PR5 ARHGAP26 SMIM29 FGR UAP1 AGTRAP SH2D1B PTPN22 SPON2 IGF2R ACTN4 CDKN2D MIEN1 PICALM RAP2B ST8SIA6 NFIL3 TMEM214 MVB12B AGTPBP1 ITGAL MTERF2 SPN C1orf216 RAB5IF PGAM1 ISG20L2 GK5 COL6A2 PLAC8 CTSD CPD MAP3K8 GALC CAPN15 SKAP2 CMC1 NHERF1 PLAAT3 POFUT4 IL2RB LITAF FHL3 RNF166 HLA-DRB5 LYN PLEKHF1 FAM53B USP28 MT2A PTPRJ CTSW TPP1 ENPP5 ITPRIP IRF4 PYHIN1 ABHD17A PRR5L IMPDH1 GEMIN7 TBC1D19 CALR IDH2 DOK2 HOPX PDIA3 ATP6V0D1 SLC4A4 CYRIB TTC38 TESC PTPN7 SASH3 KLRG1 EIF4G3 KIF21A NAPB GSTP1 PATL2 ADGRE5 PPP1CA CMKLR1 TCIRG1

Column: 42003_2023_4747_MOESM4_ESM.xlsx-Sheet_2-SYMBOL
Caption: expression programs within the DEG of CD8+ T cells across all memory subsets (Fig. **2**)  Supplemental Data 2
Genes (71): SUMO4 SLAMF1 GPRIN3 CAPG GLB1 TNFAIP3 CYB561 ANXA1 LPAR6 PI16 DUSP16 TRADD RTKN2 RILPL2 UST CD28 AP3M2 AHR DPP4 ICOS GPR171 PHLDA1 ATP2B1 REEP3 F5 MTM1 NPDC1 LIMS1 TYMP TP53INP1 ACVR1 SAMSN1 FAAH2 ANTXR2 TIFA TRAT1 INPP4B TIAM1 TNFRSF13C CCDC167 CD69 LRIG1 EPHA4 NINJ2 CTLA4 PDE4B MDFIC SIAH2 IGFBP4 GPR15 CXCR3 CDC14A CD82 CLDND1 GPR183 CCR8 NABP1 CENPM DENND10 CD40LG MAP3K1 HNRNPLL CCR4 PTGER2 COTL1 ZC3H12D KLF6 ZNF165 ELOVL5 GALM GATA3

Column: 42003_2023_4747_MOESM4_ESM.xlsx-Sheet_3-SYMBOL
Caption: expression programs within the DEG of CD8+ T cells across all memory subsets (Fig. **2**)  Supplemental Data 2
Genes (262): IL18R1 GYG1 MYO18A KIF13B ANXA2 BMAL1 TENT5C ERN1 ABHD15 MAP4 SH3BGRL3 LPGAT1 SLC66A3 RALGDS JMJD6 MAP3K5 PTTG1 GPR65 PHTF1 ZBTB49 P4HB PCYT2 DUSP5 ENDOD1 GPR68 GABARAPL1 S100A4 APOBEC3D LAG3 PDZD8 RAB35 HYOU1 ACOT9 OPTN TMEM50A DPYSL2 ATP1B3 GLCCI1 CCR5 PRXL2C SMIM3 GDE1 ANKRD39 CD99 NAA50 CBLB ZFP36 ITPRIPL1 FBXW5 MYBL1 LPP KLF11 SLC10A3 A2M DUSP10 KLRB1 PI4K2A PHACTR2 SUSD6 CDCA4 CDKN1A CEBPD HHAT SP140 BTG3 LYAR NIBAN1 ARID5B TUBB4B EPS15 MYO1F PIK3R1 IQGAP2 SLC4A7 HERPUD1 ZC3H12A TICAM1 ICAM1 EDARADD CASP7 ARHGDIA IL12RB2 NFATC2 TNFSF9 SEC11C GAPDH SRGN EZR MCOLN2 DSTN YARS1 ARFGAP3 SYTL2 RNF19A AKIRIN2 ATP2B4 CGAS CHST11 SH2B3 PPP1R16B ZNF80 PREX1 CFLAR ORAI1 ITGB1 TNFSF12 TMX4 SLC75A1 JPT1 PPP4R1 CYTH3 FHIP2A GDPD5 SAP30 SQLE SQOR ATG2A EIF5A2 CRIP1 CREB3L2 PDE4D STK39 OASL CEBPB MYO5A GLIPR1 CCL5 OSBPL3 SNAI3 GOLPH3 PLOD3 PMAIP1 MAP1LC3B SURF4 PRDM1 ARHGAP18 CNNM4 SMAD3 PPIB MXD4 GLUL SLFN11 S100A6 FAS RCBTB2 TXN DYRK1B NUGGC BAK1 YWHAH RECQL ALAS1 ARAP2 DYNLL1 DUSP2 GLIPR2 E2F3 IDS GCLM SFXN3 SH3BP5 PIP4K2C ALOX5AP STX11 BATF MACF1 B4GALT1 ADAM8 SH2D1A H2AC19 IER2 TIPARP TBK1 IRF1 IER5 ZNRF2 LGALS3 P2RY8 H2AX PERP CCDC107 PDCD1 SYT11 ZNF487 AHNAK SLCO3A1 DIAPH2 ANXA5 SEC24D DNAAF2 KPNA2 KLRC1 UTRN SLC7A5 WEE1 SLAMF6 GCH1 GBP5 PPP2R5C CD58 SEC61A1 YWHAQ TPM4 ZFYVE28 FUCA2 PIM3 TIGIT FYN LCP1 CAPN2 CHST7 CASP8 ANKRD37 CD74 IL10RA CASP1 GZMK SYNE2 RAB27A IL18RAP BCL3 TMEM120A SGPL1 SNX10 CKS2 S100A11 UBE2S SEC24C PPP2R5A TSPAN5 REEP5 QTMAN GSR SLC25A24 CALHM2 GET3 PDIA6 PIEZO1 TMED5 STOM ATXN1 CARD16 EOGT CDC42EP3 WSB2 KEAP1 SNTB2 IFI16 GPR108 AGO4 RGS19 EMP3 APOBEC3F CHN2 RGS1 ARHGAP35 SPPL2A SLF1 ARF6 ITGA4 MGAT2 NDRG1

Column: 42003_2023_4747_MOESM4_ESM.xlsx-Sheet_4-SYMBOL
Caption: expression programs within the DEG of CD8+ T cells across all memory subsets (Fig. **2**)  Supplemental Data 2
Genes (242): REG4 ZNF69 RASGRP2 RNF144A FANCF TPST1 CHMP7 TIGD1 SLC8B1 FBP1 FCGBP HEMK2 LINS1 GIMAP5 THNSL1 RGS10 FLNB PDK1 CAPS KRT72 NET1 NT5E NR1D1 DNMT3A RWDD2A GPRASP1 TMIGD2 MKS1 SLC12A6 PLEKHG4 SMYD5 VAMP1 HIVEP1 ARRDC3 METAP1D TGFBR2 CNN3 ANKRD49 ZNF174 CISH MINDY1 TARBP1 SERHL2 GCNT4 MRPS25 CDK5R1 TRABD2A FAM216A EIF4EBP3 COA5 TOP1MT PECAM1 SLC16A10 PPM1N MAGEF1 TMEM204 NAA16 CBX5 KLF7 CCR7 KLHL3 TTC32 PLA2G12A PPARD STX16 APBA2 SFRP5 NDFIP1 ZNF844 MAML2 RETREG1 AK5 PRKAR1B PCED1B ZNF101 YPEL2 DNASE1 EEF1AKMT1 BTLA JAML CARF GOLGA8M ASB13 FAM171A1 KAT2A ZNF551 HEXD REPIN1 RECQL5 FCMR DMAC1 FAM241A ZNF846 EDAR TAF4B MLXIP JMJD7-PLA2G4B CCDC141 DHRS3 SNN MTX3 OXT SMPD1 ZNF792 ZNF862 HSF2 UBE2E2 IL17RA APEX1 SNRK HSD17B8 ABLIM1 ZNF93 CCL28 CDCA7L VMAC CITED4 ANGEL1 IL6ST CSTF2T ATF7IP2 FAM50B EEF1G LIPT2 ASB1 HDAC7 DPEP2 MRNIP CA6 TMEM106B BACH2 DOLK DDX28 ETFRF1 DAGLB GGT7 THYN1 ZNF141 HEMK1 UAP1L1 NRCAM FCER1G SH3BGRL2 CD248 ACTN1 TMEM41B PDE3B GIMAP8 FBXW8 ITPKB DSC1 S100B FBXO32 DHX32 KRT73 AGMAT DIP2B ALDH5A1 GSTM2 ZKSCAN8 LYRM9 MEST SNX9 ZNF563 ABHD16B AKTIP SREBF1 LDOC1 ARRDC5 TOM1L2 BCL9 TMC6 FUOM SCCPDH ABHD10 RFLNB ZNF496 WDR4 ENGASE BEX5 RHPN1 NUCB2 HSBP1L1 SERTAD2 LTBP3 PNPO AHCY LRRN3 SNURF CR2 IFNGR2 CEP41 CCS NUP43 TXNRD3 APBB1 AP1M1 NRIP2 ARRDC4 ITGA6 ZNF550 SYDE2 SATB1 TTC24 TMEM80 SCML1 CHCHD7 GSTM3 WDR27 SPPL2B TEKTIP1 NUAK2 FITM2 CIAPIN1 SLC17A9 HOOK1 AMIGO1 ZNF516 PADI4 TMEM186 PGGHG NOG PHGDH NAT9 TSPAN33 CENPV RIC3 HEBP1 ZNF609 TECPR1 OXNAD1 PYCR2 ZNF512 SPART PCSK5 PLPP6 ZNHIT2 EPHX2 MTA3 ADPRM EFCAB13 CD79A

Column: 42003_2023_4747_MOESM4_ESM.xlsx-Sheet_5-SYMBOL
Caption: expression programs within the DEG of CD8+ T cells across all memory subsets (Fig. **2**)  Supplemental Data 2
Genes (171): NLRP6 MFSD12 CD27 EEIG1 LDHB FAN1 SESN3 IFT38 TNFRSF25 BCL11B KLHL6 LY96 BEX4 FKBP5 TTC9 USP53 SFMBT1 UXS1 SSBP2 NOSIP TCEA3 BAG3 CAMK4 PDE7A PAICS PCSK1N BEX3 CEP68 ABTB3 GPR155 VIPR1 TMEM243 FOXO1 PLK3 TMEM123 CASS4 CASP6 ISYNA1 TESPA1 CKAP4 GRAP ARMH1 PIK3IP1 CNST NBPF9 SYNJ2 ZNF134 RCAN3 TCF7 DNPH1 NIPAL3 MSL3 CARMIL1 LTB SLC40A1 NFKB1 LRRC8B SGTB GPR160 AQP3 TBC1D4 ABCD2 IL7R GPR18 TNFSF8 KCNQ1 FOXP1 RGCC PLD6 PIM2 DOCK9 FAM117B PAQR8 HSPB1 ZIK1 SEC14L2 STXBP1 CERS6 MTERF4 HPCAL4 SVIP ABCG1 SLC7A6 CSGALNACT1 GRPEL2 ZNF154 USP20 STMN3 RNF157 ZNF518B BEX2 ITM2C THEM4 HK2 PKIA NBPF15 LDLRAP1 PATJ VSIG1 DGKA SERINC5 IL6R PAG1 RAB3GAP1 TACC3 CARMIL2 PASK SGSM2 NOA1 IRS2 RAPGEF6 TLDC2 PLEKHB1 SYPL1 TXK ZNF354C FAM153A DTD2 LIMK2 TPCN1 PIGM CLN5 LSR TNK1 ZNF597 LYPD3 LEF1 LGALS3BP PLXDC1 MFGE8 TMEM14C PCYOX1L THOC3 TNFRSF10D ZNF776 RPS5 MBOAT4 SELL PLPP1 CHD7 MEGF6 IL23A MYC SMCR8 DENND5A ATP6V0E2 LEPROTL1 RASGRF2 FLT3LG GRAMD1A SIRPG BNIP3 UBASH3B ZNF256 BCL2 CELA1 EPHA1 CD55 SUSD3 MAL HAPLN3 C1orf162 TSPYL4 ZNF274 SPINT2 NELL2 CDC50B FHIT NAP1L3 IL11RA RUNX2

Column: 42003_2023_4747_MOESM8_ESM.xlsx-Figs_1f_and_2l-SYMBOL
Caption: have been deposited in NCBI Gene Expression Omnibus (GEO) under the following accession numbers GSE18**6**  Supplemental Data 6
Genes (5): LDHB AHR IL2RA S1PR5 IL2RB

Column: 42003_2023_4747_MOESM8_ESM.xlsx-Figs_7h_and_9h-SYMBOL
Caption: have been deposited in NCBI Gene Expression Omnibus (GEO) under the following accession numbers GSE18**6**  Supplemental Data 6
Genes (6): IL4 IRF8 TBX21 EOMES MSC CXCR3

Column: 42003_2023_4747_MOESM5_ESM.xlsx-Sheet_1-SYMBOL
Caption: similar pattern of clustering with five total gene modules (Fig. 2h, i, Supplemental Data **3**)  Supplemental Data 3
Genes (129): TIGIT CLIC1 ATP1B3 SIT1 MFHAS1 BCL3 IGFBP4 MCM2 SH3BGRL3 ACTG1 CHST7 ANKRD39 PTTG1 MAP4 PHPT1 BAK1 GLIPR2 GLIPR1 AHNAK COTL1 MYO1C SMAP1 CHST11 TSPAN2 ATP2B1 GYG1 PIEZO1 APOBEC3C IFI44 OGDH PTGER2 TUBA1C MXD4 MYO1F MAP3K5 PFKP CTSA PREX1 CTSC CMTM6 CAPN2 YWHAH ARAP2 LAMTOR2 ARHGAP35 GLB1 YWHAQ RORC SLC27A4 C2CD4D NHERF1 SEC61B TPM4 SAP30 SMAD3 RALGDS EMP3 S100A4 BATF GALM EZR ACOT9 FAS SYNE2 S100A11 PGAM4 PLP2 CGAS MYO1G PPP1CA TYMP IL10RA JPT1 AHR SURF4 MCOLN2 SEC11C CD82 RIPK2 PRDX1 DMWD TNFRSF1B ALOX5AP FUCA2 FLNA PRDM1 NIBAN1 S100A10 TNIP1 NCF4 TBK1 ANXA2 NBEAL2 AGPAT2 CKLF TRADD RORA CTSH TIMP1 TXN RRS1 ANXA5 HNRNPLL S100A6 PCNA DCTPP1 CD99 TOR3A CALHM2 PGAM1 ARPC1B NSG1 IQGAP2 GPR171 REEP5 ETHE1 RAB37 GDE1 ADAM19 CD226 PPP1R16B GET3 KLRB1 DYNLL1 SLC35D2 CCR6 CD63 CD58 SSBP4

Column: 42003_2023_4747_MOESM5_ESM.xlsx-Sheet_2-SYMBOL
Caption: similar pattern of clustering with five total gene modules (Fig. 2h, i, Supplemental Data **3**)  Supplemental Data 3
Genes (66): DPYSL2 ZC2HC1A STX11 CCR4 PDP1 GPR15 NABP1 CENPM CD84 MIEN1 HMGB2 ICOS CLDND1 RNF19A CDCA4 F5 CD2 LRIG1 TIFA NDC80 FBXO5 CKS2 ELOVL1 ZC3H12D FHIP2A ELOVL5 NINJ2 LIMS1 TP53INP1 GPR25 CTLA4 TICAM1 ATXN1 LIMS3 CDCA7 AQP3 SMC4 TMEM64 SYT11 MT1F GBP5 GPRIN3 UNG RNF214 SLC9A9 CERKL PASK PERP C1orf216 KCNN4 STAM DUSP16 ITGB1 DENND10 HDIP1 CASP8 SELENOS WEE1 PYHIN1 IL2RA MYO5A CCDC167 PHTF2 RTKN2 TMEM14A OPTN

Column: 42003_2023_4747_MOESM5_ESM.xlsx-Sheet_3-SYMBOL
Caption: similar pattern of clustering with five total gene modules (Fig. 2h, i, Supplemental Data **3**)  Supplemental Data 3
Genes (75): TENT5C LGALS3 GMNN ARL4A SLC7A5 TOB2 RCBTB2 NICOL1 DNAAF2 IL2RB GLUL PHACTR2 ZC3H12A TNFAIP3 TNFRSF4 KLF11 RUNX2 PHLDA1 PPP4R1 RAPGEF1 PFKFB3 KLF6 TGFBR3 SAT1 DUSP10 RGS1 CAPG LMNA EBP FRMD4B IER5 DUSP1 RUNX3 TAGLN2 LRRC8C IFNG KLF10 GDPD5 PDIA6 IL18R1 SAMSN1 BTG3 MPZL3 RILPL2 GPR65 RAB11FIP1 HERPUD1 FOSB SNAI3 CXCR3 GATA3 TUBB4B KIF11 PMAIP1 DUSP5 RGS2 FOXP3 FEN1 PRXL2C CRIP1 HLA-DRB1 FUT7 DUSP4 CYSTM1 CORO1B ANXA1 TMEM156 OSM SRGN ZFP36 NPDC1 SERTAD3 DOK2 GAPDH CD79B

Column: 42003_2023_4747_MOESM5_ESM.xlsx-Sheet_4-SYMBOL
Caption: similar pattern of clustering with five total gene modules (Fig. 2h, i, Supplemental Data **3**)  Supplemental Data 3
Genes (80): RAP1GAP2 MGAT2 GALC OGFRL1 GNLY SH2D2A PLEKHG3 LPCAT1 RTL6 CYB561 GZMA PAM PDE4D RAB11FIP5 CFH OSBPL3 CDC42EP3 TBX21 HOPX ABCB1 TOX IL32 TMX4 MYBL1 F2R PLEK LGALS1 PDE4B RAB27A TIPARP EFHD2 VCL JAKMIP1 CCL5 KLRG1 EDARADD TGFB1 STOM BHLHE40 ABHD15 C12orf75 GFI1 CDK2AP2 APOBEC3G CD74 FKBP11 ANTXR2 THEM5 MRPL10 GALNT10 MGME1 FOSL2 IL18RAP ZFYVE28 LTBP4 PNP CD300A TNFRSF18 TARP LLGL2 HLA-DRB5 GZMK PRNP TPST2 PRF1 SPN LYAR SRXN1 FURIN PDCD1 CREB3L2 ADAM8 ATP2B4 SCO2 MAN1A1 ERN1 CST7 ACTN4 ATG2A DUSP2

Column: 42003_2023_4747_MOESM5_ESM.xlsx-Sheet_5-SYMBOL
Caption: similar pattern of clustering with five total gene modules (Fig. 2h, i, Supplemental Data **3**)  Supplemental Data 3
Genes (85): SLC16A5 AMIGO1 NOG TXK PDK1 GPRASP1 B4GALT4 AK5 SULT1B1 FAM117B CNN3 LEF1 CERS6 TNFRSF10D MPP1 SNPH ARRDC5 LRP6 USP44 SATB1 C11orf71 GPR18 SNTB1 ABLIM1 OXNAD1 LRRN3 METAP1D CACHD1 CITED4 EPHB6 PCSK5 YES1 CHMP7 CCR7 ACTN1 ANKRD55 EPHA1 KCNQ1 TMIGD2 MAN1C1 CDCA7L NELL2 RNF144A GPR160 KRT72 FHIT RNF157 TPCN1 EPPK1 LIPT2 CELA1 TRABD2A CA6 NUAK2 ZNF354C SREBF1 FBP1 SYDE2 SNN DENND5A BACH2 PLXDC1 PDE3B TOP1MT NET1 ALDH5A1 HEMK2 SFMBT2 TCEA3 EPHX2 PECAM1 ADTRP NUCB2 OXT APBA2 SLC16A10 GSTM2 CD38 DSC1 SCML1 ZNF550 ZNF844 ADPRM IL6ST EDAR
